Paper: PMC8981525
Gene lists read by software from the paper's tables and supplementary files (Rummagene). Names were converted to human gene symbols, whatever the organism studied; row order is not kept.

Column: DataSheet1.xlsx-Table_S2-Supplementary_Table_2_List_of_all_missense_SNVs_specific_enriched_in_sublines
Caption: Click here for additional data file
Genes (200): AWAT1 NPAT MAGEC1 PAGE1 LMTK1 CCAR1 CTSW OPRM1 FAM133A TP53AIP1 MAGEB2 ARMCX4 IL1RAP IL10RA L3MBTL2 MS4A10 ERMARD APOB RAB41 VAV1 TMC8 GUCY2F KLC2 ASMTL PFKL ZC3HAV1L ZNF141 MRPS23 SLC9A3 RHOXF1 LAYN DHCR7 GRHL2 RNH1 ZNF850 PHF2 BLTP2 IL13RA2 CBL RNF207 COL22A1 DUX4 ARSH SLC6A14 CAPG BCL9L ZNF185 BUD13 ZNF630 SALL1 CRACDL OR6Q1 SLFN11 ZNF430 LONRF3 FLNA MAGEB6 ATXN3L L3MBTL4 FHDC1 MUC5B ESX1 ATG2A ZACN EFCAB13 AKR1B1 NFATC1 TRIM25 NAB2 LIG3 EXT2 SLITRK4 P2RY4 ICE2 FAM47B DDC SPDL1 TEPSIN ARSD GLB1L3 MS4A2 DYRK1A TG SYTL4 RPL7L1 SH3TC1 N4BP2 MCF2 RB1CC1 ARMCX3 MUC17 PTPN1 TBC1D31 GYG2 SLC7A3 PHRF1 PODN ZNF479 MED15 MAGEA8 EVC2 CRLF2 MYRF ACE2 HEPACAM2 GDPD2 PTPRJ ADGRG2 CNOT12 PLEKHG1 AK9 MSH2 ADGRG4 PCDH19 LYNX1 NPHS1 FAM110A ZNF669 GALE CNDP1 KLHL34 NHS BMX TFDP3 KDR SLC37A2 CELSR1 OTOG CNGA2 NXPE2 TSGA10IP ULBP3 OR2F2 GALM ZNF416 GCGR TNRC6C ULK2 DIPK2B OR4C11 RIPOR3 OR8B4 SNX1 USP26 LAT KLHL10 GTF2I RNF43 ADAMTS8 QRICH2 RMDN2 TBCD DCTN1 SPATA31H1 TGFB1 STARD8 GON4L GOLGA6L22 NOX3 MED19 MUC12 DGKK NCAPD3 CT55 LYPLA1 SYNE1 KIAA1210 ZDHHC8 RAD51AP2 SLMAP FOXRED1 SYNJ2 MGA SERINC2 CNKSR3 CLDN25 ANKRD30B HMGB1 ROBO3 PRDM10 ROBO4 EXPH5 CA5B XDH ZAN CCNE1 ABCC10 FAM47C OR8A1 TECTA ATP5MF TKFC OR8D4 DOCK11 LRRC57 TCP11X2 AHNAK INCENP NFRKB MYO18A

Column: DataSheet1.xlsx-Table_S3-Supplementary_Table_3_List_of_all_genes_with_LOF_variants_specific_enriched_in_sublines
Caption: Click here for additional data file
Genes (28): PHF2 ASCC3 ZNF669 USP26 MAP7 LANCL3 PNPO PSME1 LDHA RP1 VWA3A SPRR3 NCR3LG1 GTF2I BBS7 ICE2 JAKMIP3 IRS4 ATAD5 CEL SH3TC1 EXD2 SGTA SHROOM4 MRPL45 CSDE1 OLIG3 AKR1C3

Column: DataSheet1.xlsx-Table_S4-Supplementary_Table_4_List_of_gene_with_subline-specific_LOF_strucutral_variants_identified_by_Manta
Caption: Click here for additional data file
Genes (940): SYTL4 TMEM43 NHEJ1 DPY19L1 NLRP13 DCAF5 TIMMDC1 SOCS4 SIDT1 NECTIN3 IMPG2 GJA1 BNIP3 HSPA2 GAP43 CIPC UBIAD1 HGD SLC26A8 SAV1 ITGAL UPK1B PDIA5 DDX43 BANF1 LACTBL1 RPS19 ARPC5L PPP1CC RAF1 BID ASXL2 IFT43 SIPA1L3 VASH1 SET ASH1L AKR7L PNMA1 GUCA1C ABHD10 LMNB1 TANGO6 DDX54 EIF2B2 CCDC198 SLC23A3 GBA1 NUMB C16orf96 KIZ EFHC1 CCDC175 ERP29 TMEM63C CCDC191 NGB MOGAT1 TMEM242 TBCB ZNF621 CLSTN1 TREH RFWD3 NAA25 BAK1 ZXDC GOLM2 LRR1 ALCAM KBTBD2 ZNF107 HTR3C RPH3AL SEL1L SLC13A5 GOLM1 SLC35A5 HAUS6 CRYBG3 HDAC11 CYP2S1 WNT7A RHOV SP140L VIT RIOX2 SDHC SRPX TOP1MT CFAP91 CHD5 PHLDB2 TAFA5 CLDND1 SRSF5 BBX TFG MAX HDAC1 FBXL12 SDSL DHX34 HEATR5B SYNE3 ABHD17B TIAM1 DRD3 ARMCX4 SLIRP TSC2 GNG2 GPR15 ERGIC2 LHX5 SLC12A7 SLC8B1 HHLA2 ZNF654 TECRL PLCXD2 GMFB WDR7 BBS9 OAS1 YIPF2 TNPO2 TMEM114 CD96 DDX3Y RP9 PYGM UGGT1 IGSF11 SCCPDH TSC22D4 FILIP1L OAS2 ADGRE1 MTHFD1 C11orf86 LSAMP MSLN GP9 RAB13 ERH PARP14 HSPBAP1 RSU1 MYH15 GPATCH11 CENPP PPM1K MT1A MGLL CBLB NT5C3A YJU2 PLIN2 RUFY1 AHSA1 RITA1 STON2 VSX2 CACNB2 KHDRBS2 ZMYM1 PLA2G12B GRIP2 HEXB CHST13 CD47 IARS1 CATSPERG FAM162A RETNLB TPCN1 XRN1 SLC9C1 COQ6 HRK TIGIT ZYG11A DNAAF2 CLTB RDH12 ACTN1 SETX KDELR3 AP5M1 TSHR MNAT1 OR1I1 SLC4A9 STK35 TEAD3 ESR2 EXD1 NXPE3 AREL1 DZIP3 INPP5B DSG4 AMN1 SLC29A4 EXD2 SUGP2 ARL13A IFT122 CDH4 CFAP418 TSEN2 AK9 SMOC1 SLC6A6 ADCK5 ANKRD52 PCNX1 TBX5 TSPEAR FSTL3 ATP2B2 STAP2 SEC61A1 SDS KDM2A TAMM41 GNPNAT1 GLE1 PDK3 RBSN BATF ATL1 MBD3 PALB2 BRD1 OR10G3 SYN2 BTBD8 ARRDC1 RPN1 MCM2 RHOJ ACYP1 HVCN1 CFAP210 PADI6 ULK1 TCTN1 TMPRSS7 RGS6 PSD3 FERMT2 ATP9A PARVB SEC22A EFCAB12 KLK4 PSMA3 OTOG CCDC62 ABHD3 MED16 COQ3 INTS9 PLK4 TOMM70 SRRM3 SNRNP40 ARF6 CFAP100 INTS4 PRELID3A RAD9B MAP3K15 TCEA1 SLC6A11 MUC22 DRC10 HNRNPAB RBM19 USP4 POU1F1 CDKL1 MSTO1 PARP9 C3orf22 PSMD1 CEP97 ERG28 COX16 CD86 PHYHD1 SV2C CYB5R3 TAF8 NR2C1 NRG1 SLC16A14 PLEK2 VPS18 KPNA1 BOC MIGA2 TPK1 PTDSS2 BTLA PLBD2 ZMYM2 GALNT16 DDRGK1 RBM25 TXNRD3 MCF2L SEMA5B PSEN1 LTBP2 NIN TBC1D23 IRAK2 ZBTB1 COPS5 KTN1 CDC42EP1 PPP1R15B PRPF4 NUP210 DCP1A ARID4B NTHL1 CLMP HMCES ST3GAL6 DGUOK IMMT PIK3AP1 DTX1 ARHGAP31 EPS8L2 SENP7 BMPR1B CSTA SBNO1 DDC TAOK3 SGPP1 LCK RFXANK EAF2 GARIN2 MYLK ABTB1 NEK9 SEL1L2 RAB7A TPRA1 ITPA C1D NR2F2 HOGA1 ZFP36L1 H1-10 TMEM39A ZBTB11 CD200R1L ESPL1 TBX3 COPE GPATCH3 ADPRH TXNDC16 ZMYND19 FBXO34 TTC9C TMED8 MIDEAS CNIH1 ZGLP1 NIPA2 UMPS POLK L2HGDH UTY LRRK2 CDC50B OR10Q1 HERC2 ZNF441 DDX49 PIK3R4 TEX11 LUC7L HTR1F SLC6A1 NMRK2 SLC15A2 DLST FAM194C SRPX2 ANKRD54 SPINK8 TRMT10C AURKB TPO MAP2K5 PTPN2 TTLL1 GPR137C BMPER SEC24B PPP2R5E ARHGAP39 CUL4B ME1 SNW1 PROX2 NR2F6 KIAA0586 CCR6 FUT8 YIPF4 GTPBP8 ZNF346 SLC35F4 GCSAM PPP1R13B FSTL1 FSD1 KLHL27 CPOX LAMTOR4 RIBC2 PCSK6 PTGER2 ADCY5 PDCD7 EFCC1 ZRANB1 GOLGB1 ATRX GPI ANO10 TRIM9 USP54 NSUN3 ZNF468 GSK3B CEP128 BEX4 RABL3 IPPK STAC3 ARG2 ISM2 LANCL2 SVIL ARMC12 SUSD6 AKAP5 MYG1 KALRN SLC5A11 HERC4 CCDC33 HIF1A SUDS3 MTF1 PDE8B LRRC58 SENP5 DPPA4 NIT2 FBLN2 MCF2L2 PAPLN C8orf34 PRKCH C14orf39 ABHD6 CHCHD6 NOXRED1 ST3GAL3 EYA3 BRAP SLC12A8 IBTK ALDH6A1 MED6 TIMM44 PRR13 MIER2 SP140 STYX PCNX4 CPSF4 C15orf61 LGALS3 SOS2 TMEM120B MAP4K5 RPA2 NFKBIZ ATG14 WDR62 SPRTN FKBP11 POMT2 RUVBL1 EVI5 KLHDC2 CFAP251 B4GALNT4 H1-8 SEC13 ILDR1 MELK SAMD4A CRLF2 PSMC6 DLL3 CERS5 PPP4C CHURC1 ETV4 SWT1 CAMK4 SNX8 SLC8A3 MYL2 CSGALNACT1 RPS6KL1 RAP1GAP2 SRGAP2 TBCEL VTI1B RNFT2 EEFSEC LMNB2 SLC39A9 TIMP4 GCH1 EPG5 PROS1 TCF3 QTRT2 MPHOSPH9 GPR132 LZIC COX17 IGHMBP2 LIPH ZBTB20 SYNE2 CNBP RBBP8 BAZ2B DSCC1 INPP5E CAGE1 PGF ZPLD1 PYGL SIX6 E2F2 STX19 KIF3C DLGAP5 PELI2 ZSCAN1 GRAMD1C USP33 RSL1D1 ALK CCDC63 ISCA2 PPTC7 NAIP SETD2 SPTB SLC41A3 USP34 ATP6V1E1 PPM1A OSBPL11 ABHD12B RFC5 DPF3 NARS2 FBXO40 MCM10 ATG7 TMEM260 SEC63 MKRN2OS CCDC174 DNAI7 CTSS COL8A1 PARP15 MERTK CACNA1I MATN2 SCML2 TRAT1 TGFB3 C3orf52 RTRAF PTPN7 ADGRG7 MKRN2 PCARE CD9 SPICE1 SNAPC1 GPN3 FAAP24 CGGBP1 DTX3L ATP11A STX5 FYTTD1 PTGDR RIMBP2 OR5K3 STX12 MUC13 ACOT6 ZNF780B SHC2 FBXW8 OTX2 WARS1 CAND2 IRAK1BP1 ZNF395 ARMC9 ACAD9 DACT1 FGD4 KLF15 PLA1A C3orf38 SAXO2 SLC10A1 POGLUT1 NTAQ1 SERINC3 JOSD2 SIX1 TRPV1 CMSS1 ZFP69B TRAFD1 SYCE3 NFU1 TMEM116 ARMH4 AZU1 RPL36A-HNRNPH2 TULP2 SYNDIG1 WDR5B SLBP GFPT2 RHO FNTB KCNQ3 LNP1 PNPLA6 SLC1A6 BBOF1 CNOT1 ERC1 SYNDIG1L IQSEC1 ABCG2 JKAMP RDH11 PGPEP1 ADCK1 PLEKHG3 SH2B3 BCAT2 HRH1 PREP ANKRD13A COG3 TAF4B EIF2B3 PODXL2 GRIK2 CDC42BPB PLCXD1 TMX1 PRKG1 ANGEL1 BCAT1 ADIPOR2 BSG MAPK1IP1L TTC9 SIPA1L1 POPDC2 ATG3 UBOX5 IQCB1 DRAXIN GTF2F2 ACOT4 DMAC2L PI4KA GPATCH2L ATXN2 INTS3 MRPS25 FRMD6 NCEH1 SHISAL2A EXOC5 DEGS1 RAB43 SYNJ2BP CFAP73 BORCS8 FBXO21 RPS29 COPG1 ZYG11B ZBED2 SLC25A18 FLVCR2 MTM1 NEMF YLPM1 CCDC177 PLEKHD1 HACD2 DHRS7 ATP2A2 SYT16 BMP4 RPH3A EIF2S1 TMEM40 LARGE1 NAB1 CARD10 CTAGE1 ZNF165 ARHGAP21 FOS ALDH1L1 DCAF4 AEBP1 FAM241A KIF1B TRH RMP64 RC3H1 TRMT5 MICU1 GATA2 GSTZ1 TBC1D22A FANCD2 TESMIN CCNE1 C4BPA ASCC1 UBE4A ARIH1 CCDC171 DNAJB8 PLXNA1 ZC2HC1C TMEM229B MGAT2 VGLL3 MTHFD1L OAS3 EPHA3 TMEM266 FOXP2 DPPA2 ARHGAP24 EP400 KNL1 ABCD4 RASAL1 MLH3 ACTR10 MICALL1 NPAS2 RBFOX1 FGD5 CTDP1 GPHN GPR156 MBD4 ARFGAP3 SIX4 ZBTB25 POLE2 PLXND1 OR4P4 PTPN11 NAPEPLD RAD51B TICRR VSIG10 IRF2BPL PDE4A NPSR1 CHMP2B PALS1 RNF207 GHRL SPATA18 TTLL9 ATP6V0A4 GABRR3 ZC3HAV1 ADGRB1 THBS3 RAB15 BUB1 EIF2AK3 SAMD15 MED13L PCBP2 FNBP1 NAA50 GTF2E1 VPS25 CUEDC2 VCPKMT PLEKHH1 DAAM1 NDUFAF1 DAPK3 DPH7 NPC2 TNRC18 ZBTB44 CDH7 DNAH5 JDP2 ITGB5 TESC CADM2 ZDHHC22 PTK6 HEG1 VRTN CIP2A KAT6B NR1I2 IFT81 IFT57 ABCC4 CDS1 DPH3 MIX23 KLK2 SNX4 LRRC9 B4GALT4 TOMM20L ZNF410 PPM1H KSR2 GTF2A1 ZDHHC23 SERINC5 SLC3A2 EIF4E PRKCI CHCHD4 ACAD10 DYTN NR2C2 CD200 CD79A MFAP1 ECSIT GPR135 DCBLD2 PPARG NAA30 MYO1H CCDC149 NF2 THSD1 EIF3B OIT3 L3HYPDH RANBP10 GABRE BMPR2 WSB2 EMCN MAPKAPK5 STX3 IDO2 SUB1 ERICH5 KBTBD12 HCLS1 PAN3 SLC49A4 ZNF460 PHETA1 ATP6V1A SPRING1 SIK3 TMEM45A MPND UBASH3B GSAP OR4D9 GATD1 ARL6 VPS39 HNRNPK CNNM2 DNAL1 ITGAM LMBRD1 ZNF148 ZFYVE26 ENTPD5 ARL13B FAM161B CNTLN PIGH CCDC54 PLEKHM3 NFS1 DDX6 XPC
